Paper: PMC5562320
Gene lists read by software from the paper's tables and supplementary files (Rummagene). Names were converted to human gene symbols, whatever the organism studied; row order is not kept.

Column: pone.0183411.s002.docx-0-Gene_symbol
Caption: 148 genes were obtained; these genes comprised the dataset Sg and are listed in **S2 Table**  148 genes related to NSCLC.(DOCX)  Click here for additional data file
Genes (141): ABCB1, ADAMTS1, AKR1C1, AKT1, AKT2, AKT3, ALK, APC, ARAF, AREG, ATF3, AVEN, AXL, BAD, BIRC5, BRAF, CASP8, CASP9, CAT, CCND1, CD74, CD9, CDH13, CDK4, CDK6, CDKN2A, CERT1, CHFR, CHGA, CLPTM1L, CORO1C, CSF3, CST6, CXCL8, CYLD, CYP2E1, DAPK1, DUSP3, E2F1, E2F2, E2F3, EGF, EGFR, EML4, ENO1, ENO2, ERBB2, ERCC1, FASLG, FGF9, FGFR1, FHIT, FOXM1, FOXO3, GCLC, GIPR, GRB2, GSTM2, GSTP1, HES1, HRAS, IL10, IL6R, ITGB1, KDM1A, KEAP1, KIF5B, KRAS, LGALS1, MAP2K1, MAP2K2, MAPK1, MAPK3, MDM2, MET, MMP1, MMP11, MMP9, MT3, MXRA5, NCOA3, NDRG1, NFE2L2, NNAT, NOTCH3, NQO1, NRAS, OSMR, OXTR, PDPK1, PGAM1, PHLDA2, PIK3CA, PIK3CB, PIK3CD, PIK3CG, PIK3R1, PIK3R2, PIK3R3, PIK3R5, PLBD1, PLCG1, PLCG2, PPIA, PRAME, PRDX1, PRKCA, PRKCB, PRKCG, PRR13, PTHLH, PXN, PYCARD, RAF1, RARB, RASSF1, RASSF5, RB1, RBM7, RECK, RHEB, ROS1, RRAD, RRM1, RXRA, RXRB, RXRG, SDC4, SELENOS, SLC34A2, SOD2, SOS1, SOS2, STAT3, STK4, SYP, TERT, TGFA, TP53, UCHL1, VEGFA
